Paper: PMC13712564
Gene lists read by software from the paper's tables and supplementary files (Rummagene). Names were converted to human gene symbols, whatever the organism studied; row order is not kept.

Column: ART-78-2378-s002.docx-1-Gene
Genes (35): ACADS, AKAP6, ANK1, APOB, ATXN1, CD109, CLASRP, CNOT12, CRAT, DIAPH1, DNASE2B, DPH1, DUS3L, EEF2K, EGFL7, EPB41, ETV7, FASN, LAMA5, NDST2, NPHS1, PCDHGA6, PDIA6, PRTG, PSD4, PZP, RBM23, SSC5D, TCEANC2, TTLL1, TUBA3E, VCAN, ZFHX4, ZNF473, ZNF646

Column: ART-78-2378-s002.docx-2-Variant
Genes (29): ACADS, AKAP6, ANK1, APOB, CD109, CNOT12, CRAT, DIAPH1, DNASE2B, DPH1, DUS3L, EEF2K, EGFL7, EPB41, FASN, LAMA5, NPHS1, PCDHGA6, PRTG, PSD4, PZP, RBM23, SSC5D, TCEANC2, TTLL1, TUBA3E, VCAN, ZFHX4, ZNF473
